Gene lists read by software from the paper's tables and supplementary files (Rummagene). Names were converted to human gene symbols, whatever the organism studied; row order is not kept.

Genes (578): MED13 MED7 BAZ2B F2RL1 PTPRD SOCS6 HBP1 ANKRD13C SPOPL CLCN3 DENND11 CFAP418 FKTN ZNF805 TTC33 VPS50 DORIP1 DNAL1 HHAT ZEB2 TLR3 BICRAL EIF4EBP2 ABHD18 RORA LARS1 UBR1 SH3BP4 ZRANB1 PPP1R12A USP3 GRAMD2B ZNF154 PPP2R5C APAF1 RAB5B LIPA CHSY1 ARID4B TMEM9B LRRC57 ENTPD4 LUZP2 RAP2C FER REST DDAH1 HMBOX1 GUF1 BCL6 TECPR2 CHURC1 FZD4 PHTF2 SECISBP2L REV1 SPART STAT3 CD2AP HEG1 SLC12A6 ZFC3H1 METTL15 NPAT EXOC5 SLC60A2 LAPTM4A AP1G1 TXNIP GOLGA1 TPM4 KLHL27 POC1B-GALNT4 LRIF1 CSNK1A1 YAP1 FBXO28 SEC23A MON2 PTAR1 MEGF9 AVPR1A ZEB1 FICD ANKRD50 SERINC3 PDIK1L ZNF292 PRKAA1 TRAK1 PLS1 MAP2K4 CREB1 CHMP3 RSF1 MIB1 FAS SLC38A9 ITGB8 BMPR2 COBLL1 USP38 HMGCR NIPBL ATRX REEP3 NCOA2 PGM2L1 RBM47 CLDND1 ZNF585B BKGD CCDC14 APOLD1 SMNDC1 CMPK1 RABGAP1 AFF1 HFE GPR82 PPP2CB UBE2Q2 MYO5A CDC27 LZIC TMOD3 ITM2B RUNX1 SAR1A DDX6 DCP1A MACC1 DOCK11 EIF2S3 PDZD8 HACD4 FYCO1 ZNF417 MAP1B ARHGAP35 ENPP4 PREPL DBT HAPSTR1 ITPR1 ELL2 LRRFIP1 ANKIB1 MCL1 PXK NSA2 LCLAT1 ATG2B AAK1 CRIM1 FHIP2A HECTD1 ACAP2 MSANTD4 FAABTP PCBP2 PCMTD1 SNX13 PTPN4 AASDHPPT TPK1 PAFAH1B2 RUNDC1 RPRD2 ITCH N4BP2L2 GPAM MAPK1 LYRM7 PIK3C2A RAB14 CYP20A1 ARID1B RAPH1 MARCHF6 ZNF410 DAZAP2 TJP1 CEP97 MFSD8 SLC30A7 ZNF264 GNAI3 HECA TMBIM6 MIDEAS TRIM8 F2R LIMA1 PPM1H THBS1 EDRF1 VPS26A LPP AP3M1 GABPB1 FNIP1 RASEF WNK1 ZBTB25 PPP1R15B MAPK6 TRAPPC10 SEPTIN7 HIVEP3 QKI CLOCK CADM1 MORF4L1 CUL3 OTUD7B LATS2 FAM120AOS GTF2A1 LIFR LONRF3 ETF1 OTUD1 RNF6 ZNF148 DSTYK FBXO21 VPS37A NFAT5 EIF4A2 DPY19L1 RFK CAB39 RABEP1 KIAA0232 PRXL2C SLC7A11 HNRNPR RB1 FCHO2 KIF13A TNKS2 GALNT10 TSC22D2 NUFIP2 RIN2 PCBD2 ANKRD12 LMLN PLEKHA1 PPP1R3B ARSJ KBTBD6 TOPORS DAAM1 ZBTB6 GTF2I GLCCI1 CEP135 SNX24 HP1BP3 ZBTB4 SH3PXD2A EIF4G2 RNF125 RESF1 PBX3 ENTPD7 RMND5A CNOT2 PPP1R12B KATNAL1 KIF5B RPS6KA3 WSB1 ERMP1 SLC25A36 CLIP1 ARGFX PTBP3 CAP1 ATF7IP LEPROT RAB10 ATP2A2 FKBP9 SGK1 EPHA4 CMTR2 DDI2 RNF141 GNG12 ZNF415 AKT3 ZNF780A EPM2AIP1 ARID2 HEATR5A DSPP DLG5 BBX CLIP4 RBM27 MMP2 KRAS TSPAN31 USP16 PHLPP2 DDX3X RUFY3 LUZP1 ZBTB8A SLC10A6 ARPP19 KLF6 RFX7 FOXA1 EIF5A2 CNOT6L ZNF608 CDC50A PAPPA CCNG1 CYBRD1 GNS NHLRC3 DNAJC16 ATL3 KIFBP DCBLD2 KLF12 DNAJC10 G3BP2 SAMD5 MREG SGMS1 JAK1 ABI2 PTGR3 JMY RSBN1 IKZF2 MALT1 EXOC8 TTC28 SPAG9 TRIM4 BCL2L11 AMMECR1L SYNRG PPIG ORC4 FEM1B RAB8B RUFY2 ITGB1 SESTD1 ARL1 TGFB2 FNDC3B SEC24A PDLIM5 KMT5B DICER1 TET1 GOLGA4 TACC1 MTF1 PMAIP1 SEMA6A TANC1 ZNF772 STK17B REV3L SYNJ2BP MXD1 FBXW2 TXNDC16 ZFP1 C2orf69 MBD5 PTGFRN F3 ZNF24 LNPK RPS6KA5 MKLN1 NUP98 MAP3K1 ZBTB37 PPTC7 ZNF678 THRB ABCD2 DCTN6 EEF1A1 TMEM248 DST GPCPD1 YIPF6 NF1 WASF2 SMG1 TBK1 LILRA2 UBR3 ZFPM2 CCP110 ZNF800 FAM241A RAB6C C1orf21 KLF10 ARIH1 PURB SPCS3 ATG12 NPHP3 FOXN2 LPGAT1 VPS4B WDR89 RANBP6 LOXL1 MTMR10 MIER3 ETNK1 ZNF770 N4BP2 ZNF180 ZNF284 TNPO1 ZNRF2 BMI1 SH3GLB1 SLC19A3 TMEM67 DMTF1 SUSD6 USP53 TBC1D15 RRN3 CEMIP2 NAPEPLD TADA2B ARHGAP12 ATMIN UBE4A UGGT1 BRWD1 ATXN7 HIPK3 NIN ARCN1 IL6ST SMAD1 TGOLN2 PLEKHF2 RASSF8 CERS6 CRK CAPRIN1 KLF9 CTDSPL SGTB HADHB ZNF449 ITGB3 OSBPL8 FEZ2 POFUT3 ZNF354B ZBTB34 CTNNB1 ERAP1 VHL MRO SLC25A16 PAK2 CPEB3 MYEF2 GFPT1 ARAP2 HYCC2 SUCO DYNC1LI2 NR2C2 ZYG11B MTAP FUBP1 USP47 PSD3 SOWAHC GULP1 SKIL TRUB1 BPTF MAP3K2 SLC4A7 PURG FBXL13 ZNF267 CBX5 ZNF621 GXYLT1 EP300 HIGD1A PPP2R2A ABCA1 NT5C2 PDCD4 SERAC1 DNAJB4 KIF3A ZNF681 OSBP CHD9 XPR1 PLA2G12A SP1 PER2 EFCAB14 EFCAB11 SPRED1 LAMC1 ANKH DCAF16 PCGF5 PRKCE CD46 INO80D KLHL15 REL ACBD5 TTLL5 TRPC3 RAB11FIP2 SLC16A9 ACTR2 PIWIL2 FRMD6 MBNL1 RIMOC1 ODF2L LYSMD3 IRAK4 TRPS1 PALM2AKAP2 MTPN ZNF597 ZNF665 COL4A1 ZMAT3 GPATCH8 FOXJ3 FBXL5 PHAX TXNDC15 SLC25A46 APC ESR2 THAP6 PTGR2 GALNT7 SNX9 CCDC6 MSANTD2 SPTLC3 PTPN9 APBB2 ZNF107 USP48 UGDH LCOR FAF2 CAMSAP2 PPP6R3 CCDC125
Column: 12859_2020_3520_MOESM2_ESM.xlsx-Foglio1-Unnamed_1
Caption: values. The full list of enriched genes is available as supplementary material (Additional file **2**)  Additional file 2 Full list of enriched genes according to BP, MF, CC categories, and pathway analysis

Genes (11): BCL2L11 FAS MCL1 TMBIM6 REL MAPK1 APAF1 MAP3K1 AKT3 PRKCE MAP2K4
Column: 12859_2020_3520_MOESM2_ESM.xlsx-apoptosis_genes-Unnamed_3

Genes (9): FAS AKT3 PIK3C2A EP300 APAF1 ZMAT3 PPP2CB CCNG1 PMAIP1
Column: 12859_2020_3520_MOESM2_ESM.xlsx-p53_genes-THBS1

Genes (7): MAPK1 MAP2K4 AKT3 KRAS MAP3K1 PAK2 STAT3
Column: 12859_2020_3520_MOESM2_ESM.xlsx-ras-RPS6KA3

Genes (14): CRK PRKCE MAPK1 MAP3K1 STAT3 F3 PAK2 F2R PIK3C2A AKT3 CTNNB1 MAPK6 JAK1 APC
Column: 12859_2020_3520_MOESM2_ESM.xlsx-angiogenesis-MAP2K4

Paper: PMC7493844
